Paper: PMC5895784
Source: Rummagene, which extracts columns of genes from supplementary tables. Genes are given as human symbols even where the study used another organism, and not in the table's order.

Column: 41598_2018_24198_MOESM1_ESM.docx-0-Target
Caption: loadings (pattern and structure matrix) for each gene are presented in online supplementary Tables **S3**  Supplementary material, methods, figures and tables
Genes (8): CD14, CD19, CD27, CD38, CD4, CD69, CD8A, NCAM1

Column: 41598_2018_24198_MOESM1_ESM.docx-1-Gene
Caption: loadings (pattern and structure matrix) for each gene are presented in online supplementary Tables **S3**  Supplementary material, methods, figures and tables
Genes (34): AICDA, CASP1, CCL8, CCND2, CD14, CD163, CD19, CD226, CD24, CD27, CD38, CD3G, CD4, CD69, CEACAM1, CXCL10, EIF2AK2, FAS, FCRL5, FOXP3, GATA3, GBP1, GUSB, HERC5, HPRT1, IFI16, IFI27, IFI44, IFI44L, IFI6, IFIH1, IFIT1, IFNA1, IL2RA

Column: 41598_2018_24198_MOESM1_ESM.docx-1-Gene_1
Caption: loadings (pattern and structure matrix) for each gene are presented in online supplementary Tables **S3**  Supplementary material, methods, figures and tables
Genes (34): IFNG, IKZF2, IL10, IL10RA, IL12A, IL17A, IL2, IL22, IL37, IL4, IL6, IRF4, IRF7, ISG15, JCHAIN, KIR3DL3, KLRK1, LAIR1, LAMP3, MX1, MYD88, NT5C3A, PAX5, PHF11, PRDM1, RSAD2, SERPING1, SIGLEC1, SOCS1, SP100, SPATS2L, STAT1, TAP1, TBX21

Column: 41598_2018_24198_MOESM1_ESM.docx-3-Gene
Caption: loadings (pattern and structure matrix) for each gene are presented in online supplementary Tables **S3**  Supplementary material, methods, figures and tables
Genes (30): BST2, CASP1, CCL8, CEACAM1, CXCL10, GBP1, HERC5, IFI16, IFI27, IFI44, IFI44L, IFI6, IFIH1, IFIT1, IRF7, ISG15, LAMP3, MX1, NT5C3B, PHF11, RSAD2, SERPING1, SOCS1, SP100, STAT1, TAP1, TRIM38, UBE2L6, UNC93B1, XAF1
